Gene lists read by software from the paper's tables and supplementary files (Rummagene). Names were converted to human gene symbols, whatever the organism studied; row order is not kept.

Genes (7): ANXA5, DPT, H2AC12, LMNA, PPIA, RPL7, RPL8
Column: 1465-9921-12-124.pdf-6-Symbol

Genes (7): A2M, ALDOA, ATP5F1B, DPYSL5, RPS20, SERPINB3, VIM
Column: 1465-9921-12-124.nxml--Symbol
Caption: Of the 11**5**  Significantly modified proteins in post treated budesonide versus pre treated budesonide asthmaticsA2MALDOAATP5BDPYSL5RPS20SERPINB3VIM

Paper: PMC3206435
